Paper: PMC11310080
Gene lists read by software from the paper's tables and supplementary files (Rummagene). Names were converted to human gene symbols, whatever the organism studied; row order is not kept.

Column: 41551_2024_1204_MOESM4_ESM.xlsx-Table_7-Unnamed_1
Genes (22): ABHD8, BOLA2B, CCDC124, COPE, CSRNP2, EI24, MPV17L2, MYO9B, NCK1, PPP4C, PTGR3, RPL13, RPL18A, RPL21, RPL8, SNX4, TIMM21, TUBB3, TXNDC11, USP12, ZNF212, ZNF689

Column: 41551_2024_1204_MOESM4_ESM.xlsx-Table_7-Unnamed_10
Genes (21): ABHD8, BOLA2B, CCDC124, COPE, CSRNP2, EI24, MPV17L2, MYO9B, NCK1, PPP4C, PTGR3, RPL13, RPL18A, RPL21, RPL8, SNX4, TIMM21, TXNDC11, USP12, ZNF212, ZNF689

Column: 41551_2024_1204_MOESM10_ESM.xlsx-Fig_5-Unnamed_2; 41551_2024_1204_MOESM10_ESM.xlsx-Fig_5-Unnamed_11
Genes (5): CHEK1, EI24, FYRD1, STT3A, TMEM218
